Gene lists read by software from the paper's tables and supplementary files (Rummagene). Names were converted to human gene symbols, whatever the organism studied; row order is not kept.

Genes (410): ABCA1, ABCC1, ABCC3, ABTB3, ACADVL, ACTB, ACTG1, ACTN1, ADAM12, ADAM23, ADAMTS1, ADPGK, AEBP2, AFG2A, AIMP1, ALDH2, ALDH3A2, ALPK1, ANGPT1, ANKRD10, ANKRD52, ANKRD6, ANO10, ANOS1, APLF, APOL2, APOL6, APP, APTX, AR, ARHGAP24, ARL5A, ARPC5, ARRDC4, ASAP3, ASCC3, ATF7IP, ATRNL1, ATXN2L, B2M, BAZ1A, BMPR1A, BRD9, BRINP2, C1R, C1RL, C1S, CACNA1C, CACNA2D1, CACNB2, CADPS, CAMK2N1, CARD8, CASP7, CBX5, CCDC122, CCDC136, CCDC18, CCDC57, CCDC80, CD44, CD63, CDC37, CDK5RAP3, CENPP, CEP135, CEP290, CEP57L1, CEPT1, CFAP20DC, CGGBP1, CHFR, CHI3L1, CHL1, CHSY3, CLOCK, CNTLN, COG4, COG5, COL11A1, COL14A1, COL22A1, COL27A1, COL8A1, COLEC12, CPT1A, CROT, CRYAB, CSTF3, CTSC, CTTN, CXCL12, CXXC5, DAB2, DAP3, DCAKD, DCBLD2, DCLK2, DCP1B, DCTN2, DDB2, DDR2, DDX46, DDX5, DDX60L, DNAH14, DNAI4, DNAJC10, DNAJC24, DNM1, DPYD, DPYSL3, DRAM2, DTX3L, ECHDC1, EDIL3, EDNRA, EEA1, EEF1A1, EEIG1, EFEMP1, EFTUD2, EHBP1, EIF2S3, ELN, ENAH, ENC1, EVC2, EXOSC10, EXTL2, FADS3, FAM111A, FAM193B, FAS, FASTKD1, FBXO22, FEZ1, FGF13, FHOD3, FIGN, FILIP1L, FKBP10, FLOT1, FN1, FNIP2, FRMD6, FRMPD3, FTH1, FTL, GALNT10, GALNT15, GALR1, GBP1, GBP2, GFAP, GFM1, GGA1, GNL3, GOLGA3, GORAB, GPC6, GPR135, GRIA3, GSAP, GSTK1, GSTT2B, HADHB, HAS2, HDAC9, HEY1, HGF, HLA-B, HMGA2, HMGN3, HNRNPDL, HOOK2, HPS3, HS3ST3A1, HSP90AA1, HSP90B1, IARS1, ID1, ID3, IFI44L, IGF2R, IGFBP7, IL1R1, IMMP2L, JAK2, JAKMIP2, KATNAL1, KAZN, KCNK10, KCNT2, KCTD1, KHDRBS3, KIFAP3, KLHL13, KNOP1, L3HYPDH, LAMB1, LAP3, LGALS3, LIMA1, LIMK2, LMO4, LRAT, LRRC37A3, LRRCC1, LRRN3, LUC7L, LYST, MAN1C1, MAOB, MAP1B, MAP3K20, MAPRE3, MARCKS, MATN2, MBD4, MCC, MCPH1, MDM2, MGAT5, MICALL2, MITD1, MPPE1, MRTFB, MSL1, MYLK, MYO16, NABP1, NEK9, NIBAN1, NLN, NME3, NMT1, NOL8, NOS1AP, NRG1, NRP1, NRP2, NSUN3, NTN1, NUP205, ODF2L, OGFRL1, OPTN, ORMDL1, OSGIN2, OSMR, OTUD6B, PABPC1L, PARP14, PARP8, PARP9, PCED1B, PDE7A, PDK3, PDPN, PDZRN3, PELI1, PHYKPL, PKD1, PKM, PKNOX2, PLA2R1, PLEKHA5, PLEKHM2, PLPP4, PLXNA4, PLXND1, POLN, PRMT2, PROS1, PRPF39, PRPSAP1, PRR16, PRRX1, PSAP, PSD3, PTCHD4, PTPN2, PUM3, PXDN, RASAL2, RASGEF1A, RASGEF1B, RBM6, RCAN1, RDH10, RETREG1, RFTN1, RGMB, RILPL1, RIPK2, RNF19A, RNF213, ROCK2, RPL37A, RPLP1, RPS2, RPS6KC1, RPS8, RRAGB, RRM2B, RUNX2, S100PBP, SACS, SAMD9L, SANBR, SCARA3, SCN1A, SCN3A, SDCCAG8, SERGEF, SH3GLB1, SHOC1, SIN3B, SKIC3, SLC25A37, SLC38A6, SLC39A14, SLC5A3, SLC9B2, SLIT2, SMAD9, SMYD3, SNX10, SOCS4, SOD2, SP100, SPAG1, SQSTM1, SRRM2, SRSF11, ST8SIA1, STAMBP, STAT2, STK38, STMP1, STRADB, STXBP4, SUGP2, SUPT5H, SUSD6, SVIL, SYNE2, SYNM, SYTL2, TAB2, TAPBP, TBC1D19, TBCK, TBK1, TC2N, TDG, TENM3, TENM4, TGFB2, THBS1, THUMPD2, TIAL1, TKT, TMEM163, TMEM39A, TMEM87B, TMOD1, TMSB4X, TNFAIP2, TOP6BL, TOX, TP53BP1, TPM2, TPT1, TRERF1, TRIM22, TRIM73, TSEN15, TSGA10, TTC21B, UBA6, UGCG, UPF3A, UQCC2, URB1, UTRN, VCAM1, VIM, WARS1, WASHC2A, WASHC2C, WDFY1, WSB1, WTAP, WWC1, XAF1, XPOT, ZBTB1, ZEB1, ZMAT3, ZMYM5, ZNF385D, ZNF431, ZNF460, ZNF532, ZNF790, ZNF83, ZNHIT6, ZUP1
Column: media-1.xlsx-Sheet1-Genes_that_are_up-_or_down-regulated_in_multiple_patient_samples

Genes (252): ABCC9, ABI3BP, ABR, ACSBG1, ACSS1, ADAMTS17, ADARB2, ADCY2, ADGRA3, ADGRB3, ADGRV1, AGL, AHCYL1, ALDH1A1, ALDH1L1, ALDH2, ALDH7A1, AMZ1, ANKDD1A, ANKFN1, ANKRD44, ANKS1B, ANXA4, ARHGEF26, ARMC2, ATP13A4, ATP8A1, BBOX1, BBS2, BCAS1, BCKDHB, BCR, BDH2, CA8, CABLES1, CACNA2D3, CADM2, CALM1, CALN1, CAPN7, CC2D2B, CCSER1, CD38, CDH20, CDH23, CDH4, CHST9, CLK1, CNKSR2, CNTN1, CNTN3, CNTNAP5, COL4A5, CPE, CRB1, CST3, CTDSPL, CTNNA2, CTNND2, CYP4V2, DAPK1, DCDC1, DGKB, DLC1, DLG2, DNAH7, DOCK5, DPY19L3, DRC8, DSCAM, DTNA, DUSP1, EDNRB, EGFR, EGR1, ENTREP1, ERMARD, ETNPPL, EZR, FADS2, FGD4, FGFR2, FKBP5, FOS, FRMD4B, FSIP2, GADD45B, GINS3, GJA1, GLCCI1, GNG7, GPAM, GPM6A, GPM6B, GPR75-ASB3, GRAMD1B, GRAMD1C, GRAMD2B, GRM3, GSTM2, HBP1, HECW2, HES1, HFM1, HIF3A, HIP1, HIP1R, HMGN3, HS6ST3, HSD17B7, HSPB1, IDH2, IER2, IRAG1, ITGB8, JUN, JUNB, KAT2B, KCNAB1, KCNIP1, KIAA0319, KIF21A, KLHL23, KLHL32, LAMA1, LAMA2, LANCL2, LDLRAD4, LGI1, LIFR, LMO3, LPXN, LRP4, LSAMP, MAML3, MAT2A, MGST1, MINK1, MPPED2, MT-ATP6, MT-CO1, MT-CO2, MT-CO3, MT-CYB, MT-ND1, MT-ND2, MT-ND3, MT-ND4, MT-ND4L, MT-ND5, MT2A, MTERF2, MTUS1, MYRIP, NADK2, NBN, NCAN, NCKAP5, NME3, NPNT, NRXN1, NSMF, NTRK2, NTRK3, OGFRL1, OPHN1, PAMR1, PARD3, PCDH9, PDE7B, PDK4, PDZRN4, PEX5L, PHACTR3, PHLPP1, PHYHIPL, PIK3R1, PLCL1, PLD5, PLEKHA6, PLPP1, PLPPR1, PLXNA2, POU6F2, PPFIA1, PPM1K, PPP2R2B, PRKG1, PTPRN2, PTPRT, PURG, RASL12, RASSF4, RFTN2, RFX4, RGCC, RGS20, RGS7, RHOB, RORA, RYR3, S100B, SEC14L1, SEZ6L, SHISA6, SLC13A3, SLC14A1, SLC16A9, SLC1A2, SLC39A12, SLC4A4, SLC6A1, SLC6A11, SMOC1, SOX9, SPARCL1, SPEF2, SPOCK3, SPON1, ST6GALNAC3, STXBP5, SYT9, SYTL4, TAFA1, TDRD3, TENT5A, TGFBR3, TIMP3, TNR, TOB1, TRIM73, TRPM3, TSPYL2, TTC14, UFL1, UNC5C, UNC80, UPP2, USP53, USP54, WBP2NL, WDR49, XYLT1, ZBTB16, ZC3H6, ZFAND5, ZFP36, ZMAT1, ZNF248, ZNF280D, ZNF704, ZSWIM6
Column: media-1.xlsx-Sheet1-A_1-29-24_TCH

Genes (252): ABCA1, ACBD6, ACE, ACKR3, ADAM19, ADAMTS5, ADD3, AFAP1L1, AGAP1, ANGPT2, ANKIB1, ANKRD10, APBB2, ARHGAP18, ARHGAP22, ARHGAP24, ARHGAP29, ARHGAP5, ARHGEF28, ARRB1, ASPH, ATE1, ATF7IP, ATG7, BACE2, BCL6B, BMP2, C1orf54, CAMKMT, CARD8, CBLB, CCSER1, CD200, CD34, CDC42EP3, CDYL, CEP170, CHD7, CHST1, CHST15, CMIP, COL12A1, COL4A1, COL4A2, COLEC12, CPNE5, CSGALNACT1, CTIF, CXCR4, DACH1, DARS1, DGKH, DIAPH2, DISC1, DLGAP1, DOCK4, DOCK6, DRC11, DYSF, EEA1, EFCAB14, EFNB2, EGFL7, EIF2B2, ELK3, EPN2, ERBIN, EVI5, EXT1, FAM219A, FAR2, FBXL5, FBXL7, FILIP1, FMNL3, FRMD4A, FRMD4B, FTH1, FTL, GAB2, GABRE, GALNT1, GAS2L3, GLS, GMDS, GNG2, GOLIM4, GRK5, GULP1, HECW2, HERC4, HRH1, HSPG2, HYCC1, IGF2R, INHBB, INSR, INVS, ITPKB, JAM3, KCNQ1, KIT, KITLG, KNOP1, LAMA4, LAMB1, LAMC1, LARS1, LHFPL2, LIMK2, LTBP1, LXN, MAML2, MAML3, MAN2A1, MAP4K4, MAST4, MCAM, MCPH1, MFAP3, MGAT4A, MGLL, MICALL2, MMP16, MYEF2, MYO1B, MYO1D, NAV1, NAV2, NDST1, NEK10, NLGN4Y, NLRC5, NOX4, NREP, NTNG1, ODF2L, OGT, OSBPL10, PCSK5, PDE1C, PDE3A, PDE4B, PEAK1, PECAM1, PGF, PHACTR1, PHACTR2, PHF14, PHF21A, PIK3C2B, PIK3R1, PLCB1, PLD1, PLK2, PLXND1, PPCDC, PPM1F, PPP2R3A, PRKDC, PTK2, PTPRE, PTPRK, PXDN, RAI14, RALA, RANBP17, RAP1GDS1, RAPGEF5, RASA2, RASGRP3, RASSF2, RBM26, RBMS1, RC3H1, RESF1, REV3L, RGL1, RGS12, RHOJ, RIN3, RNF144A, RNF220, ROBO4, SDCCAG8, SEC31A, SEL1L3, SH2B3, SH3BP5, SH3PXD2B, SHANK3, SIPA1L2, SIPA1L3, SLC38A1, SLC46A3, SLC4A7, SLC7A11, SMAD1, SMOC1, SMYD3, SNRK, SPATA6, SPRY1, SSH2, ST3GAL6, ST7, STAU2, STC1, STK32B, STXBP5, SUCLG2, SVIL, TACC2, TAF1D, TBC1D5, TBCD, TCP11L2, TGFBR1, THADA, TMCC1, TMEM255B, TMOD2, TMSB4X, TNFRSF19, TNFRSF21, TOX2, TTC13, TTC3, TTC7B, UBE2E1, UBE2E3, UHRF2, UNC5B, USP31, VAV3, VIM, VMP1, VOPP1, VPS13C, VPS8, VWA8, WASHC4, WDR27, WIPF1, WSCD1, YEATS2, ZDHHC21, ZEB1, ZMYM2, ZNF385D, ZNF521, ZNF800
Column: media-1.xlsx-Sheet1-F_5-13-24_STl

Genes (438): A2M, ABCB1, ABCD3, ABCG2, ABLIM3, ACSL3, ACTN4, ACVR1, ADAMTS6, ADD1, ADGRB3, ADGRG6, ADIPOR2, AFAP1L2, AFF1, AFF3, AGFG1, AKAP12, AKT3, ALCAM, ANKRD12, ANKRD29, ANKS1A, ANXA1, ANXA3, AP2B1, AP3S1, APOLD1, ARFGEF2, ARHGAP26, ARHGEF37, ARL15, ARL4A, ARNT2, ARRDC2, ATAD2, ATP10A, ATP1A1, ATP1A2, ATP7B, ATP9A, B2M, BACH2, BAIAP2, BBS9, BMP6, BMPR2, BSG, BTG2, BTNL9, CACNA1C, CADM2, CADPS2, CAMTA1, CARMIL1, CAV1, CAVIN2, CC2D2B, CCDC141, CCDC50, CCDC68, CCDC85A, CCN1, CCN2, CCND3, CCNH, CCNL1, CCNY, CDH11, CEBPD, CELF2, CFH, CFLAR, CGNL1, CHKA, CHPT1, CHSY1, CLU, CMTM8, CNKSR3, CNOT6L, COBLL1, COL8A1, CPD, CRIM1, CRY1, CSMD1, CTBP2, CTBS, CTTNBP2, CYTH1, CYYR1, DAB1, DAB2IP, DCLK1, DDX3X, DENND2C, DEPTOR, DHRS3, DLC1, DLG2, DMD, DNAJA1, DNM3, DOCK9, DSTN, DUSP1, DUSP5, EDN1, EEPD1, EGFR, EGR1, EIF1, ELF1, ELN, ELOVL7, EMP1, ENTPD1, EPAS1, EPB41L5, EPHA4, EPS8, ESYT2, EVA1C, EXPH5, FAM107A, FAM171A1, FBXO21, FCHSD2, FGD4, FKBP5, FLT1, FLVCR2, FN1, FNIP2, FOS, FOSB, FOXO3, FOXP1, FRY, GABARAPL1, GADD45B, GALNT15, GALNT17, GARRE1, GGT5, GLUL, GSE1, H3-3B, HEG1, HERC2, HERC6, HERPUD1, HIF3A, HIPK3, HIVEP1, HLA-E, HLF, HOMER2, HSPH1, ID1, IER2, IFI27, IFI44L, IFNGR1, IGF1R, IL18R1, IL1R1, IL4R, IL6ST, IRAK3, ITGA1, ITGA10, ITGAV, ITIH5, ITM2A, ITM2B, ITPRIP, JAK2, JUN, JUNB, JUND, KALRN, KANK1, KCNIP4, KCNMB4, KCNT2, KCTD3, KIAA1549L, KLF12, KLF2, KLF4, KLF6, KLF7, KLF9, KLHL2, LAMA2, LARGE1, LDLR, LDLRAD4, LEF1, LEPR, LHFPL6, LIFR, LIMCH1, LIMS2, LMCD1, LMNTD1, LRP8, LRRC1, LYST, MAOA, MAP2, MAP3K8, MBNL1, MCL1, MCTP1, ME3, MED13L, MFSD2A, MOB3B, MRTFB, MSRA, MT-ATP6, MT-CO1, MT-CO2, MT-CO3, MT-CYB, MT-ND1, MT-ND3, MT-ND4, MT1E, MT2A, MTURN, MTUS1, MXI1, MYO9A, MYOF, MYRIP, NAALADL2, NBEA, NCOA3, NCOA7, NDRG1, NEBL, NEDD9, NET1, NFIB, NFKBIZ, NOSTRIN, NPAS2, NPIPB5, NR4A1, NRG3, NRXN3, NSMCE1, NXN, OSMR, PACSIN2, PALMD, PAM, PAPSS2, PAQR5, PARD3, PDCD4, PDGFC, PDK4, PDLIM5, PDXK, PDZD2, PDZRN3, PELI1, PELI2, PHLPP1, PICALM, PIK3C2A, PIK3R3, PITPNB, PLA2G4A, PLCB4, PLEKHG1, PLPP1, PLSCR1, PLSCR4, PNRC1, PON2, PPARD, PPFIBP1, PPP1R10, PRDM11, PRELID2, PRICKLE2, PRSS23, PRX, PTMA, PTN, PTPN1, PTPN14, PTPRB, PTPRG, PTPRJ, PXDC1, RALGAPA1, RAP2A, RBFOX1, RBM20, RBMS2, RBMS3, RERG, RGCC, RGS5, RHOB, RIMKLB, RIN2, RNF115, RNF145, RORA, RPGR, RUNDC3B, RUSC2, RYBP, RYR3, SAMD12, SASH1, SCARB1, SCN2A, SDCBP, SERINC5, SERPINB1, SERPINB9, SERPINE1, SESTD1, SGK1, SGMS1, SGPP2, SH3BP4, SKIL, SLC16A1, SLC16A2, SLC1A1, SLC25A29, SLC2A1, SLC2A3, SLC30A1, SLC38A5, SLC39A10, SLC52A3, SLC7A1, SLC7A5, SLCO1A2, SLCO3A1, SLCO4A1, SLFN12L, SLK, SMAD9, SMIM3, SNTG2, SORBS1, SORBS2, SORT1, SOX5, SPAG9, SPARCL1, SPOCK2, SPOCK3, SPTAN1, SPTBN1, SRARP, SRGAP2, SRGAP2B, SRGN, SSBP2, ST3GAL1, ST6GAL1, ST6GALNAC3, ST8SIA6, STARD8, STK24, STOM, STXBP6, SULT1B1, SYBU, SYN3, SYNE1, SYNE2, TACC1, TAMALIN, TBC1D4, TBX3, TCF7L2, TEAD1, TENT5A, TFRC, TGFBR3, TIMP3, TIPARP, TLE1, TMCC3, TMEM132C, TMEM204, TMPO, TMTC1, TNFRSF10D, TOX, TPD52L1, TPM1, TRA2B, TRPM3, TRPM6, TSC22D1, TSC22D2, TSC22D3, TSHZ2, TSPAN14, TTN, UACA, UBC, UNC13B, USP13, USP53, USP54, USP6NL, VAPA, VCL, VSIR, WARS1, XAF1, XPR1, YAP1, ZBTB16, ZBTB38, ZC3HAV1, ZFAND5, ZFP36, ZHX3, ZMYND8, ZNF385B, ZNF704
Column: media-1.xlsx-Sheet1-Unnamed_13

Genes (551): AAK1, ABCA1, ABCC3, ABHD5, ABLIM3, ABTB3, ACTN1, ACTN2, ACTR3, ACVR1C, ADAM12, ADAM23, ADAMTS3, ADAMTS6, ADAMTSL1, ADCY8, ADGRA3, AFF2, AGBL1, AGL, AKAP6, ALDH1A2, ALK, ALPK2, AMOTL1, AMPD3, ANKRD26, ANKRD30B, ANKRD52, ANO10, ANTXR2, ANXA2, ANXA5, AP1S2, ARHGEF28, ARL4C, ARPP19, ARRDC4, ASAP1, ATF7IP, ATP13A2, ATP2B4, ATP8B1, ATXN2L, B2M, B3GLCT, B4GALT5, BAALC, BASP1, BAZ1A, BCKDHB, BCL11A, BCL6, BEX1, BICD1, BMAL2, BMPER, BMPR1B, BRINP2, BRINP3, C1RL, CA3, CACNB4, CAMKK2, CAPS2, CARS1, CAST, CAT, CBLN2, CCDC136, CCDC50, CD44, CD47, CD63, CDC14B, CDC37, CDC50A, CDH11, CDH6, CDH7, CELF4, CEP112, CEP126, CEP164, CEP295, CEP57, CHI3L1, CHRM2, CIITA, CLIC4, CLMP, CLSTN3, CLVS1, CMTM4, CMYA5, CNR1, COL11A1, COL12A1, COL14A1, COL22A1, COL24A1, COL5A1, COL5A2, COL6A1, COL8A1, CPLX1, CREB1, CRYAB, CRYM, CSGALNACT2, CSRNP3, CTNNAL1, CTTN, CTTNBP2NL, CXADR, CXCL12, DCBLD2, DCLK1, DCTN1, DCTN2, DIRAS2, DIXDC1, DKK3, DLG5, DMD, DNAJC1, DOK5, DPY19L1, DPYSL3, DPYSL5, DSCAM, DYNC2LI1, DZIP3, EDNRA, EEA1, EFEMP1, EFL1, EFNA5, ELAPOR1, ELAVL2, ELAVL4, ELOVL7, EML6, EMX1, ENAH, EPB41L3, EPB41L5, EPHA3, EPHA5, EPHA7, EPRS1, EPS8, ERC2, EVL, FADS3, FAM153A, FAM228B, FAM81A, FAP, FERMT2, FGF2, FGF9, FHL2, FILIP1L, FLOT1, FLRT2, FMN1, FMN2, FOXP2, FRAS1, FRMPD4, FRZB, FTH1, FTL, FUT9, FZD3, GABARAPL1, GABBR2, GABRA4, GABRB1, GABRG2, GALNT14, GALNT2, GALNT8, GAP43, GBE1, GBP2, GDA, GFAP, GFPT1, GFPT2, GFRA2, GK, GLIS3, GNG12, GOLGA3, GOLIM4, GOLM1, GPC5, GPNMB, GPR135, GPR137C, GRIK3, GSTA4, GSTO2, GUCY1A2, HAP1, HECW1, HECW2, HIF1A, HIVEP2, HLA-B, HMBOX1, HMGN3, HOMER1, HOMER2, HRH2, HS3ST2, HS3ST4, HS3ST5, HSD17B4, HSP90B1, HSPA5, HSPH1, HTR2A, HTR2C, HUNK, IFI16, IGSF9B, IL1R1, IL1RAP, INPP5F, INSR, INTS12, IRAK1BP1, ITGA7, ITGAV, ITGB1, JAKMIP2, JPH1, KCNC1, KCNC2, KCNH1, KCNK1, KCNK12, KCNQ3, KCNT2, KHDRBS2, KIAA0825, KIAA1549, KIAA1549L, KIF5A, KIF5C, KIRREL3, KLC1, KLHL13, KLHL29, L3MBTL3, LAMA4, LHFPL2, LHFPL3, LIMA1, LIMS1, LONRF2, LPP, LRFN5, LRP1B, LRRC8B, LRRFIP1, LRRN3, LRRTM3, MAML3, MAN1A1, MAN1C1, MAOB, MAP1B, MAP2, MAP2K5, MAP3K20, MAPK1IP1L, MAPRE3, MARK1, MBD2, MCF2L, MCUB, MDFIC, MDGA2, MET, METTL6, MIA2, MICAL3, MKX, MLIP, MPHOSPH8, MRAP2, MROH1, MTCL1, MYLK, MYO1B, MYO1D, MYOF, NABP1, NAMPT, NAPEPLD, NEDD4, NEDD4L, NEK11, NGEF, NHS, NIBAN1, NIM1K, NMNAT2, NNAT, NNT, NONO, NOS1AP, NOTCH2, NPAS2, NPNT, NR2F1, NR3C1, NRAP, NREP, NRG1, NRN1, NRP2, NRSN1, NRXN3, NSMAF, NUDT4, NWD2, OLFM1, OPN3, OSBP2, OSBPL3, OSBPL8, OTOGL, P3H2, PAMR1, PAPPA, PBX1, PBX3, PCBP3, PCDH10, PCDH7, PCED1B, PCLO, PCNP, PCNX4, PDE4B, PDE4DIP, PDGFC, PDIA3, PDP1, PDZRN3, PEG3, PEX5, PEX5L, PFKP, PGM3, PGP, PHACTR1, PHLDB2, PIP5K1C, PJA2, PKIA, PKNOX2, PLAU, PLD5, PLEKHM2, PLIN2, POU2F2, POU6F2, PPARG, PPM1L, PRICKLE1, PRMT8, PRPSAP1, PRRX1, PSAP, PTCHD1, PTCHD4, PTPN12, PTPRB, PTPRN, PTPRO, PTPRR, PUS7L, PXDN, RAB15, RAB27B, RAI14, RANBP17, RAP1B, RASA2, RASGEF1B, RBMS1, RCAN1, RCAN2, RDH10, REEP1, RETREG1, RGS4, RGS6, RHOBTB1, RHOQ, RIMS1, RIMS2, RNF213, RNPC3, RPE, RPH3A, RPL10, RPS6KA6, RPS8, RSPO2, RTN1, RUNX1, RUNX1T1, RUNX2, RXFP1, S100A10, SACS, SAMD4A, SAMD5, SANBR, SATB1, SATB2, SCG3, SCN9A, SCYL2, SEC24D, SEL1L, SEL1L3, SEMA3C, SEMA3E, SEMA5A, SEMA6D, SESN3, SGCZ, SGSM1, SH3GLB1, SH3PXD2B, SHANK1, SHC4, SIPA1L2, SLC1A4, SLC24A2, SLC37A1, SLC39A10, SLC3A2, SLC6A17, SLC7A11, SLC7A14, SLC7A8, SLC8A3, SLC9A9, SLF1, SLITRK4, SMAD1, SNCA, SNRK, SNTG1, SNX10, SOD2, SORBS1, SORBS2, SORCS1, SPATS2L, SPCS3, SPOCD1, SQSTM1, ST6GAL2, STAM, STAMBP, STAT3, STK17A, STMN2, STMN4, STX1A, STX1B, STX2, SUGP2, SULF1, SUSD1, SVIL, SWT1, SYT7, SYTL2, TAF1D, TAGLN3, TBC1D9, TBK1, TDG, TDO2, TGFB2, TLE4, TMEFF2, TMEM196, TMOD1, TMSB10, TMTC2, TNC, TNFAIP2, TNFRSF21, TOX, TPK1, TPST1, TPTEP2-CSNK1E, TRHDE, TRIM73, TRMT11, TRMT9B, TRPM3, TRPS1, TSGA10, TTC39B, TTC9B, UBXN2A, UCHL3, UGCG, UHRF2, ULK2, UNC5D, UPP1, USP53, VIM, VIPR1, VMP1, VWC2, VWC2L, WARS1, WLS, WWTR1, XIAP, XPO5, XPOT, YWHAH, ZDHHC2, ZEB1, ZMAT4, ZNF138, ZNF248, ZNF385B, ZNF385D, ZNF586, ZNF697, ZNF800, ZNF804B, ZNF91, ZNRF2
Column: media-1.xlsx-Sheet1-Unnamed_17

Genes (615): A2M, AASS, ABCC4, ACACB, ACO1, ACP6, ACSS3, ACTB, ACTG1, ACVR1, ACVR2A, ADAM17, ADAMTS17, ADAMTS2, ADAMTS9, ADARB2, ADCY1, ADGRB3, ADGRL2, ADGRV1, ADIPOR2, AFAP1L2, AGBL4, AGO2, AJAP1, AKAP12, AMZ1, ANAPC1, ANKMY1, ANKRD20A1, ANKRD28, ANKRD44, ANKS1B, ANXA11, AOAH, APLF, ARHGAP10, ARHGAP18, ARHGAP31, ARHGAP6, ARHGEF4, ARHGEF6, ARL15, ARPC2, ASH2L, ASPA, ATF7IP2, ATG14, ATG4C, ATP10B, ATP13A3, ATP6V1H, ATP8B4, B3GAT1, BACE2, BACH2, BAIAP2, BCAS1, BHLHE40, BTBD1, BTG2, BZW1, C10orf90, C2CD2, CABLES1, CABP1, CACHD1, CACNA2D3, CACNG4, CADM1, CADM2, CADPS2, CALM2, CAMK2A, CAMKK1, CARF, CASD1, CAV2, CBFB, CBR1, CC2D2A, CCBE1, CCDC122, CCSER1, CD46, CDADC1, CDC14A, CDC37L1, CDH12, CDH19, CDH20, CDH4, CDIN1, CDK19, CEBPD, CECR2, CHCHD6, CHD7, CHKA, CHN1, CHST3, CHST8, CKB, CLMN, CLVS2, CNIH3, CNNM2, CNTN5, CNTNAP5, COL4A1, COL4A2, CPEB2, CRACDL, CREB5, CREM, CRPPA, CSGALNACT1, CSMD3, CTDSPL, CTXND1, CUX2, CYP27A1, CYP46A1, DCC, DCLK2, DECR1, DERA, DGKG, DGKH, DIAPH2, DISC1, DNAH6, DNAJA1, DNAJB6, DOCK10, DOCK5, DOCK8, DOCK9, DPH6, DTNB, DYNC1I1, E2F3, EDIL3, EGFR, EIF1, EIF2AK3, ELF1, ELL2, ELMO1, ELOVL5, EMC2, EMP1, ENOX1, ENOX2, EPB41L4A, EPHA6, EPN2, ERGIC1, ERICH3, ERMARD, ETF1, FADS2, FAM171A1, FAM78B, FAXDC2, FBXL7, FBXO34, FGD4, FKBP5, FLT1, FMNL3, FNDC3A, FOS, FOSL2, FOXO1, FRMD4A, FRMD4B, FYN, GAB1, GABRB2, GADD45B, GALNT13, GALNT18, GAREM1, GATM, GCLC, GFOD1, GLI3, GLIS1, GLUL, GNA12, GOLGA1, GPR158, GRAMD1B, GRAMD1C, GRAMD2B, GREB1L, GRIA1, GRIA2, GRIA3, GRID2, GRIK4, GRIN1, GRK3, GRM1, GSE1, GSG1L, GULP1, HAPSTR1, HEATR1, HECTD2, HIBCH, HIPK2, HMGCS1, HRH1, HSD17B12, HSP90AA1, HSP90AB1, HSPA12A, HSPA8, HTRA1, ID2, IFNGR1, IFT74, IFT88, IGSF11, IKZF2, IL1RAPL1, IL3RA, IMMP2L, ING5, INHBA, INSIG1, IQSEC2, IRF2, IRS2, ITGA9, ITPKB, ITPR2, IVD, JPH3, JPH4, JUN, JUNB, KANK1, KAT2B, KCNAB1, KCNAB2, KCNIP1, KCNIP4, KCNJ3, KCNN2, KCTD1, KDM7A, KIAA0319, KIAA0586, KIAA1755, KIF13A, KIF13B, KIF26B, KLF6, KLF7, KLHL3, KLHL32, KREMEN1, KSR1, KSR2, L3MBTL4, LAMA2, LAMB1, LAMP2, LATS2, LDAH, LEF1, LHX2, LIFR, LIMCH1, LINGO2, LONRF3, LRP4, LRRC1, LRRK1, LSAMP, LTBP1, MACROD2, MAMLD1, MAP2K1, MAP3K1, MAP7, MAPK6, MAST3, MBOAT2, MBP, MCL1, MCM9, MCTP1, MECOM, MEGF11, MEGF9, MERTK, METAP1D, MIS18BP1, MLLT3, MMS22L, MOB1B, MORF4L1, MRTFB, MSH2, MSI2, MSMO1, MT-ATP6, MT-CO1, MT-CO2, MT-CO3, MT-CYB, MT-ND1, MT-ND4, MT2A, MTHFD2L, MTUS1, MTUS2, MYO16, MYO1E, MYO9B, NAALADL2, NARS2, NCKAP5, NCOA1, NECAB1, NEK10, NELL1, NELL2, NF2, NFKBIA, NHSL1, NIN, NKAIN3, NLGN1, NOL4L, NOS1, NPAS3, NPHP4, NPL, NPY1R, NRP1, NTM, NTNG1, NUBPL, NUP35, OLFM2, OPCML, OPHN1, OSBPL11, P2RX7, PABPC1, PACRG, PACSIN2, PAG1, PALM2AKAP2, PALMD, PARD3, PARD3B, PCDH15, PCSK1, PCSK2, PDCD4, PDE7B, PDE8A, PDZD2, PER3, PGBD5, PHF21B, PI4KA, PICALM, PIGC, PIGU, PKN2, PKP4, PLCL1, PLEKHA2, PLP1, PLPP3, PLS3, PLSCR4, PLXDC2, PNRC1, PON2, PPARGC1B, PPCDC, PPFIBP2, PPM1E, PPM1K, PPP1R16B, PPP2R5C, PPP3CA, PRDM5, PREX1, PREX2, PRICKLE2, PRKAR2B, PRKCA, PRKCH, PRKCZ, PRR5L, PRTFDC1, PSME4, PTCH1, PTK2B, PTPN1, PTPN13, PTPRN2, PUM3, PYGL, QKI, RAD51C, RALGPS2, RAPGEF1, RAPGEF2, RASAL1, RBFOX1, RBFOX3, RBM47, RBMS2, RBPJ, RCBTB1, RCN2, RCOR1, REDIC1, REPS2, RFTN2, RGCC, RGL1, RHEB, RHOJ, RIC1, RILPL1, RIMKLB, RIN2, RIPOR2, RLF, RNF157, RNF220, RPS6KA3, RPS6KA5, RTKN, RTN4RL1, RYR2, RYR3, S100B, SASH1, SCART1, SCG2, SCGB2B2, SCML1, SCN2A, SCN8A, SEC14L1, SERPINE1, SERTAD2, SFMBT2, SGCD, SGK1, SGK3, SH3BGRL2, SH3GL3, SHC3, SHROOM4, SIK2, SIPA1L3, SIRAL1, SKIL, SLAIN1, SLC16A9, SLC1A1, SLC1A2, SLC1A3, SLC20A1, SLC22A23, SLC24A3, SLC25A25, SLC25A37, SLC2A3, SLC35D4, SLC4A10, SLC7A5, SLC8A2, SLC9A8, SLIT3, SMAD9, SMAP2, SMOC1, SMPD3, SMURF1, SNED1, SNX30, SORT1, SOX2, SPATA6, SPHKAP, SPOCK1, SPOCK3, SPP1, SPRED1, SPRED2, SPRY2, SPTLC2, SREBF2, SRGAP2, SRGAP2B, ST18, ST3GAL5, ST6GAL1, ST6GALNAC3, ST6GALNAC5, STIM2, STK40, STOX2, STXBP5L, STXBP6, SUGCT, SUSD4, SV2B, SYN3, SYT17, TAF8, TAFA1, TAFA5, TANC1, TARBP1, TCERG1L, TCF4, TDRD3, TENT5A, TESPA1, TEX9, TFDP2, TGFBR2, THSD4, THSD7A, TIAM1, TIMP3, TIPARP, TLE1, TMEM123, TMEM132C, TMEM144, TMEM165, TMEM168, TMEM178A, TNFRSF19, TNFSF13B, TNRC18, TNRC6B, TNRC6C, TNS3, TOX2, TOX3, TPD52, TPM2, TPT1, TRA2B, TRIM22, TRPC4, TRPC5, TSC22D2, TSNARE1, TSPYL2, TTC39C, TUB, TXNRD1, UACA, UAP1, UBAC2, UBC, UBE2E3, UGT8, ULK4, UNC5C, UPP2, USP12, USP16, USP54, USP8, USP9X, VRK2, WASF1, WIPF3, WNK2, XKR4, YWHAQ, ZBTB16, ZBTB20, ZCCHC24, ZDHHC11B, ZFAND4, ZFAND5, ZFHX4, ZFP36L1, ZMAT1, ZNF184, ZNF189, ZNF280D, ZNF407, ZNF438, ZNF462, ZNF483, ZNF536, ZNF577, ZNF652, ZNF667, ZNF682, ZNF717, ZNF75D, ZNRF1, ZSWIM6
Column: media-1.xlsx-Sheet1-Unnamed_21

Genes (318): ABCA1, ABCC1, ABCC3, ABCC4, ABHD17C, ABL1, ACADVL, ACBD6, ACO1, ACSL4, ADAM12, ADAMTS12, ADAMTS17, ADAMTS6, ADD3, AEBP1, AGPS, AHI1, AKR1C1, ANAPC5, ANGPT1, ANGPTL4, ANKH, ANKRD10, ANTXR1, ANTXR2, ARHGAP22, ARHGAP28, ARHGAP29, ARHGEF28, ARHGEF3, ARMC9, ASCC3, ASPH, ATG7, ATM, ATP13A3, ATR, ATRNL1, BASP1, BICC1, BICD1, BNC2, C1S, C7, CA12, CADPS2, CALU, CASK, CCN4, CD44, CDH13, CEMIP, CENPP, CEP170, CGNL1, CHST11, CLMP, CNTLN, COL11A1, COL12A1, COL13A1, COL15A1, COL1A1, COL1A2, COL3A1, COL5A1, COL5A2, COL6A1, COL6A2, COL6A3, COL8A1, CP, CPD, CSGALNACT1, CTSC, CXCL1, CXCL12, CXCL6, CXCL8, CYP1B1, DCBLD1, DCN, DDR2, DENND2B, DIO2, DNAH14, DOCK10, DPYD, DPYSL3, DRAM1, DTWD1, DYNC2H1, EDIL3, ENAH, ENOSF1, EPHA3, EXT1, F13A1, FAM110B, FAM114A1, FAM20A, FAP, FBLN1, FBLN2, FGD6, FGF7, FKBP10, FLRT2, FN1, FOXP2, FTH1, FTL, FUS, FUT8, GABRE, GALK2, GCC2, GFPT1, GFPT2, GLI3, GLIS3, GMDS, GOLM1, GOPC, GPATCH2, GPC6, GREM1, GUCY1A1, HDLBP, HEG1, HIF1A, HK2, HM13, HMGA2, HNRNPR, HSP90B1, HSPA5, IER3, IFI16, IGFBP4, IGFBP5, INHBA, ITGA11, ITGA2, ITGB8, JAK2, KIAA1217, KIF26B, KLHL5, KSR1, L3HYPDH, LGR4, LHFPL2, LIMS1, LMCD1, LPAR1, LRP1, LRP1B, LTBP2, LUM, MCTP2, MDFIC, MGST1, MIA3, MMP2, MOV10L1, MTHFD1L, MYO1D, NALF1, NAV1, NCOR2, NEGR1, NEK6, NID2, NNMT, NOX4, NR2F1, NR3C1, NSD1, NUMB, OLA1, OSMR, OXR1, P4HA1, PALLD, PALMD, PAMR1, PAPPA, PARP14, PARP8, PARVA, PCBP3, PCMTD1, PCNX2, PCOLCE, PCSK5, PDE1A, PDE7B, PDGFC, PDGFRA, PDGFRB, PDIA3, PDXDC1, PDZRN3, PHACTR1, PIEZO2, PKM, PLA2R1, PLAU, PLCB1, PLEKHA5, PLIN2, PLOD2, PLSCR1, PPP3CA, PPP4R2, PRICKLE1, PRRX1, PSD3, PTGFR, PTK7, PTPN2, PTPRE, RAB31, RAI14, RALA, RASA3, RASSF8, RBMS1, RDH10, RFX7, RGS17, RIN2, ROBO1, ROR2, RRBP1, RUNX1, RUNX1T1, RUNX2, SAMD5, SEC24D, SEC63, SEMA3C, SEMA5A, SGCD, SH3PXD2B, SHC3, SIPA1L3, SLC20A1, SLC25A37, SLC38A6, SMAD1, SMOC1, SND1, SNED1, SNX9, SOCS5, SORBS2, SP100, SPATS2, SPOCK1, SPON1, SQSTM1, SRPX2, SRSF11, STAT1, STAT2, STEAP2, STXBP5, SUGCT, SULF1, SULF2, SVIL, SYNDIG1, SYNJ2, TAB2, TAF1D, TBC1D19, TBCK, TDO2, TENM4, TFG, TGFBR1, THBS2, TIMP1, TLK1, TMEM45A, TMEM65, TMEM87B, TMTC2, TNFAIP6, TNFRSF19, TNS3, TP63, TPST1, TRAF3, TRPS1, TSHZ2, TSHZ3, TSPAN9, TTC7A, UCK2, UHRF2, UNC5B, USO1, USP48, VCAN, VEGFA, VEGFC, VGLL4, WNT4, WNT5A, ZBTB1, ZBTB38, ZEB1, ZMIZ1, ZNF521
Column: media-1.xlsx-Sheet1-Unnamed_25

Genes (389): A2M, ABCA9, ABCC9, ABLIM1, ABTB3, ACTA2, ACTB, ADAP2, ADARB2, ADGRB3, ADGRD1, ADGRF5, ADGRL2, ADGRL3, AFDN, AFF3, AHNAK, AKAP12, AKAP6, AKT3, ANKAR, ANKS1B, ANO3, ANXA1, APBA1, APBB2, APCDD1, APOD, APOLD1, APPL2, ARHGAP10, ARHGAP15, ARHGAP17, ARHGAP26, ARHGEF7, ATP10A, ATP10D, ATP1A2, ATP6V0A1, BCL2, BLTP1, BMP5, BTBD9, BTG2, C1QTNF7, CA2, CA4, CACHD1, CACNA2D3, CACNB2, CADM2, CALM1, CAMK2D, CCDC3, CCN1, CCN2, CEBPD, CELF2, CERS6, CHD7, CHSY3, CLASP2, CLMN, CLU, CNN3, CNTN1, CNTN4, CNTN6, COBLL1, COL4A1, COL4A2, COL4A3, COL4A4, COL5A3, CPE, CPM, CREB5, CRIM1, CRISPLD2, CRTC3, CRY1, CSMD1, CTDSPL, CTNNA3, CYSLTR2, CYTH3, DAAM2, DACH1, DENND3, DGKB, DGKH, DISC1, DLG2, DMD, DOCK8, DOCK9, DOK6, DPP6, DUSP1, DYNC1I1, EDN3, EGR1, EIF1, ELMO1, ELN, ELOVL5, ENPEP, ENTPD1, EPB41L4A, EPS8, EVA1C, F3, FARP2, FAT1, FBXO32, FERMT2, FGD4, FGF1, FHL1, FHL5, FILIP1, FKBP5, FLVCR2, FOS, FOSB, FOXO3, FRMD3, FRMD4B, FRY, FRYL, GAB1, GALNT18, GHR, GJC1, GLUL, GPC5, GPCPD1, GPM6A, GPM6B, GRAMD2B, GREB1, GRIA4, GRK3, GRM3, GRM8, GSN, GUCY1A2, H3-3B, HIF3A, HIP1, HIPK2, HIVEP3, HLF, HMGCLL1, HSP90AA1, HSPA1A, IER2, IGFBP2, IL1RAPL1, IMMP2L, INPP4B, INPP5A, IQGAP2, IRAG1, ISM1, ITGA10, ITGA7, ITGA9, ITGBL1, ITIH2, ITIH5, ITSN1, JAG1, JAK1, JUN, JUNB, JUND, KALRN, KANSL1L, KCNAB1, KCNB1, KCNIP1, KCNIP4, KCNQ3, KCNT2, KLF12, KLF15, KLF2, KLF6, KLF9, KLHL23, KLHL29, L3MBTL4, LAMA2, LBH, LEPR, LHFPL6, LIN7A, LPL, LPP, MAMDC2, MAP1B, MAP2, MAP2K6, MAST2, MCL1, MEF2C, MERTK, MGP, MICU3, MLLT3, MNDA, MOB3B, MOCS1, MPPED2, MPRIP, MSI2, MSRB3, MT-ATP6, MT-CO1, MT-CO2, MT-CO3, MT-CYB, MT-ND2, MT-ND4, MTSS1, MXI1, MYLIP, MYLK, MYO10, MYO1B, MYO6, MYO9A, MYOF, MYOM1, NAALADL2, NAV2, NBEAL1, NDRG2, NEBL, NEDD9, NEXN, NFASC, NFIA, NHSL2, NIBAN1, NID1, NKAIN2, NKD1, NLGN1, NOSTRIN, NOVA1, NR4A1, NR4A3, NTRK2, NTRK3, NUDT4, OSBPL9, P2RY14, PACSIN2, PARD3, PARD3B, PAWR, PCDH9, PCLO, PDK4, PDLIM5, PDZD2, PHLPP1, PICALM, PIK3R1, PKP2, PLCB4, PLCE1, PLCL1, PLD5, PLP1, PLXDC1, PNRC1, POU6F2, PPFIA2, PPFIBP2, PPP1CB, PPP1R12B, PRELP, PREX2, PRICKLE2, PRKAG2, PTEN, PTGDR2, PTGDS, PTH1R, PTN, PTPN9, PTPRD, RALGAPA1, RALGPS2, RALYL, RAPGEF2, RAPGEF4, RAPGEF5, RARB, RBFOX1, RBM20, RBPMS, RCAN2, RCSD1, RERGL, RFTN1, RGCC, RGS5, RGS6, RHEB, RHOB, RND3, RNF115, ROCK1, RPS6KA2, RYR3, SEC14L1, SERPINE1, SESN3, SGK1, SH3D19, SHISA6, SLC12A2, SLC16A12, SLC1A3, SLC20A2, SLC2A3, SLC30A10, SLC35F1, SLC38A11, SLC6A1, SLC6A12, SLC6A13, SMURF1, SNRK, SORBS1, SORT1, SOX13, SPARC, SPARCL1, SPECC1, SPSB1, SPTBN1, ST6GALNAC3, STXBP5L, SYNE2, SYT1, SYTL2, TACC1, TBC1D1, TENT5A, TESC, TGFBR3, THSD4, THSD7B, TIMP3, TIPARP, TJP1, TLE1, TMEM132C, TMTC1, TNRC6C, TNS1, TPM1, TRAK1, TRPC3, TRPC6, TSC22D3, UBA2, UBC, UNC5C, USP53, UTRN, VAV3, VCL, VIM, WDFY3, WDFY4, WNK2, ZBTB16, ZFAND5, ZFHX3, ZFP36, ZMAT1, ZNF385B, ZNF704
Column: media-1.xlsx-Sheet1-Unnamed_29

Paper: PMC11702615 (part 1 of 2)
